Paper: PMC4167928
Gene lists read by software from the paper's tables and supplementary files (Rummagene). Names were converted to human gene symbols, whatever the organism studied; row order is not kept.

Column: v1.xml-Table_1-Probe
Genes (14): CCKAR, CCKBR, CRHR1, CRHR2, MC3R, MC4R, MCHR1, NPSR1, NPY5R, NTSR1, OPRK1, OPRM1, SSTR1, SSTR2

Column: v1.xml-Table_2-High_30
Genes (5): HCRTR2, MCHR1, OXR1, SSTR1, SSTR2

Column: v1.xml-Table_2-Low_10
Genes (7): CCKBR, CRHR1, CRHR2, MC3R, MC4R, NPY5R, OPRM1
